Paper: PMC11785533
Gene lists read by software from the paper's tables and supplementary files (Rummagene). Names were converted to human gene symbols, whatever the organism studied; row order is not kept.

Column: main.nxml-Table_1-Gene_Symbol
Genes (8): ANGPTL4 DLL1 DOC2B HEY1 HOXA2 LRIG1 RAB20 VLDLR
